Gene lists read by software from the paper's tables and supplementary files (Rummagene). Names were converted to human gene symbols, whatever the organism studied; row order is not kept.

Genes (8): ELK1 ELK3 ELK4 ETV5 HINFP KLF14 NRF1 SP4
Column: jad-68-jad181184.nxml--Transcription_Factor
Caption: 10 transcription factors most significantly associated with changes in protein expression are presented in **Table 1**  Transcriptional factors predicted to regulate differentially expressed proteins in N2a-apoE4NRF1ETV5ELK1SP4KLF14Tcfl5ELK3GABP/GabpabHINFPELK4

Paper: PMC6481541
